Source: Rummagene, which extracts columns of genes from supplementary tables. Genes are given as human symbols even where the study used another organism, and not in the table's order.

Genes (6): ABCG2, SLC22A8, SLC47A2, SLC47A1, SLCO1B3, SLCO1B1
Column: pharmaceuticals-17-00120.nxml-Table_2-Transporter

Genes (7): CYP2C8, CYP2E1, CYP2C19, CYP2D6, CYP2C9, CYP1A2, CYP2B6
Column: pharmaceuticals-17-00120.nxml-Table_4-Enzyme_Transporter

Paper: PMC10818931
